Paper: PMC6858555
Gene lists read by software from the paper's tables and supplementary files (Rummagene). Names were converted to human gene symbols, whatever the organism studied; row order is not kept.

Column: nihms-1538428.nxml--Gene
Caption: were identified in ABCG2, UNC5CL, HNF1A, HNF4A, CPS1, and GCKR (Fig. 5a and Supplementary **Table 1**)  Genes implicated as causal via identification of missense variants with high probability of driving the urate association signal.Genes are included if they contain a missense variant with posterior probability of association of >50% or mapping into a small credible set (≤5 SNPs)ABCG2UNC5CLHNF1AHNF4ACPS1GCKR
Genes (6): UNC5CL, GCKR, CPS1, HNF1A, HNF4A, ABCG2

Column: NIHMS1538428-supplement-3.xlsx-ST3-Unnamed_7
Caption: = 608 from 74 studies. Mean urate levels ranged from 4.2 to 7.2 mg/dl (**Supplementary Table 1**)
Genes (158): FSIP1, B4GALT1, USP38, VMP1, CNIH2, MECOM, NCOA7, IGF1R, OR12D2, NRG1, CLDN14, CAPN1, HAO2, ATP6V1B1, IGF2, GMDS, UNC5CL, INTS7, KLF10, CMIP, PTPRF, KLC1, SPTBN1, KLB, INSR, AGMAT, AAK1, RREB1, HNF1A, ZSCAN31, HEATR5B, SNX4, INHBC, CYTIP, GCKR, NINL, SFMBT1, DHX38, ASAP2, TMEM171, BCAS3, CUBN, RPH3A, BNC2, BTN3A2, SLC4A1, KDF1, CLDN23, COMMD4, U2SURP, NCOA6, MTX2, TP53INP1, ABCA1, SERPINF2, MC4R, BABAM2, TM4SF4, LRP2, DDX1, EEIG1, SLC17A1, SLC47A1, CENPP, SLC22A7, PLAAT2, PDILT, MACROD1, UNCX, NEO1, FSHB, INPP4B, DR1, DMRTA2, SLC16A9, FBRSL1, MLXIP, VEGFA, NAA25, STC1, TMEM18, SPARCL1, CPS1, SLC14A2, DACH1, CLNK, PAX8, DPYSL5, SCAPER, MAST3, TCF7L2, RAI14, TFCP2L1, PDE1A, QRICH2, MYL2, RNASEH2C, VARS2, PNPLA3, ZNF644, ORC4, FAM13A, PC, ABCG2, HMGB1, NFATC3, ARL6IP5, TOP1, EEF1AKMT2, A1CF, MYO9A, DEFB131A, NRG4, CEP89, TFDP2, EMX2, ENSA, CYP1A1, FADS2, FGF5, GON4L, HNF4G, FTO, FAIM2, SLC22A12, GNAS, ERBB4, ATP8B3, HNF4A, PRELID1, MLXIPL, JMJD1C, DNAJC13, SLCO1B1, SHLD2, DCDC1, STT3B, ATXN2, KLF15, WDR82, FBXO34, CPT1C, TRIM46, USP34, IDH2, HLA-DQA1, PRKAG2, SLC22A6, JAG1, BICC1, TAT, SLC2A9, AIP, TECPR1, UHRF1, USP2, HLF, PRRC2B

Column: NIHMS1538428-supplement-3.xlsx-ST5-Unnamed_7
Caption: = 608 from 74 studies. Mean urate levels ranged from 4.2 to 7.2 mg/dl (**Supplementary Table 1**)
Genes (108): MECOM, ZNF148, PRKAG2, IGF1R, BICC1, HAO2, DHX38, ESRP1, VEGFA, CUBN, MC4R, NECTIN2, SFMBT1, NSD1, RAI14, TRIM46, SLC47A1, DCDC1, INSR, LRP2, CLDN14, DNAJC13, CLNK, CPT1C, HMGB1, ZNF184, SLC7A9, STC1, R3HDM2, NIPAL1, HOXD8, BTN3A2, DACH1, MYO9A, GCKR, NBPF20, SKI, UNC5CL, IGF2, TMEM18, BCAS3, FBRSL1, RREB1, CPS1, CYP1A1, B4GALT1, HLF, ERBB4, BABAM2, TCF7L2, SLC16A9, MLXIPL, PACS1, SLC22A7, HNF4G, UMOD, AAK1, DPYSL5, A1CF, NCOA7, FGF5, SPARCL1, KDF1, RERG, WDR82, USP2, DEFB131A, USP38, JAG1, PDE4C, KLF15, PNPLA3, CMIP, OR12D2, SLC22A11, INPP4B, ARL6IP5, HNF1A, RELA, TMEM171, ABCG2, SCAPER, DDX1, UNCX, TAT, NAA25, ATP6V1B1, MBD5, TP53INP2, SLC17A1, SLC2A9, HNF4A, TECPR1, THBS1, KLC1, GON4L, FAM13A, SHLD2, KDM4B, CHRNA5, NRG1, FTO, NRG4, ATXN2, GOLPH3L, NEO1, CASP9, EEIG1

Column: NIHMS1538428-supplement-3.xlsx-ST6-Unnamed_7
Caption: = 608 from 74 studies. Mean urate levels ranged from 4.2 to 7.2 mg/dl (**Supplementary Table 1**)
Genes (13): SLC22A12, DPM3, FADS3, ABCG2, DPF2, LRP4, PHF21A, SLC16A9, SLC2A9, NBPF20, RCOR2, HBB, HABP2

Column: NIHMS1538428-supplement-3.xlsx-ST7-Unnamed_7
Caption: = 608 from 74 studies. Mean urate levels ranged from 4.2 to 7.2 mg/dl (**Supplementary Table 1**)
Genes (44): PLAAT2, ALDH2, BCAS3, SHLD2, TOP6BL, HLA-DRA, KMT5B, TSGA10IP, OAS1, GNAS, DEFB131A, ABCG2, ZNF318, IGF1R, FRMD8, UNCX, ZMIZ1, EIF5A2, SLC17A1, HNF1A, CPT1A, SLC2A9, CHRM1, AIP, TBL2, PNPLA3, DCDC1, SESN2, NBPF20, LRP2, HNF4G, HECTD4, LMNA, BICC1, MTX1, SLC22A11, GCKR, FGF5, CLNK, TM4SF4, KCNQ1, CUX2, CDKAL1, EMX2

Column: NIHMS1538428-supplement-3.xlsx-ST8-Unnamed_7
Caption: = 608 from 74 studies. Mean urate levels ranged from 4.2 to 7.2 mg/dl (**Supplementary Table 1**)
Genes (6): SLC2A9, ABCG2, CLNK, GCKR, SLC17A4, SLC22A11

Column: NIHMS1538428-supplement-3.xlsx-ST10-Unnamed_5
Caption: = 608 from 74 studies. Mean urate levels ranged from 4.2 to 7.2 mg/dl (**Supplementary Table 1**)
Genes (10): CTNNA3, SLC2A9, PLXNB2, VPS13A, SCARA5, HNF1A, ABCG2, FTO, CC2D2A, CLNK

Column: NIHMS1538428-supplement-3.xlsx-ST18-Unnamed_6
Caption: = 608 from 74 studies. Mean urate levels ranged from 4.2 to 7.2 mg/dl (**Supplementary Table 1**)
Genes (99): MBD5, MC4R, A1CF, UMOD, PRKAG2, TECPR1, SKI, TP53INP2, BCAS3, UNC5CL, HAO2, FBRSL1, SLC22A7, ZNF518B, MLXIPL, ESRP1, HLF, MYO9A, CHRNA5, ARL6IP5, NIPAL1, ATP6V1B1, SHLD2, UNCX, KLF15, SLC22A11, MPPED2, TAT, H4C3, KDM4B, RERG, NRG1, FGF5, NEO1, TMEM18, CPS1, PDE4C, HMGB1, ERBB4, CASP9, SLC2A9, TSKS, DCDC1, RELA, IGF2, DDX1, B4GALT1, SLC7A9, DNAJC13, SLC16A9, PNPLA3, TRIM46, EEIG1, CYP1A1, INSR, CMIP, HNF4A, KLC1, CUBN, ABCG2, GCKR, LRP2, VEGFA, IGF1R, MECOM, NBPF20, CLDN14, NSD1, R3HDM2, HNF4G, ATXN2, FTO, NCOA7, USP2, JAG1, GOLPH3L, BICC1, RREB1, THBS1, HNF1A, NECTIN2, DACH1, WDR1, AAK1, SLC17A1, KDF1, NRG4, STC1, CPT1C, SPP1, SLC22A12, SFMBT1, TMEM171, SLC47A1, USP38, TCF7L2, ZNF148, RAI14, HOXD8

Column: NIHMS1538428-supplement-3.xlsx-ST19-Unnamed_7
Caption: = 608 from 74 studies. Mean urate levels ranged from 4.2 to 7.2 mg/dl (**Supplementary Table 1**)
Genes (37): TSKS, AAK1, CPS1, CPT1C, DCDC1, ZDHHC18, HAO2, NCOA7, CYP11A1, PKD2, KLF15, HNF1A, HLF, UNC5CL, NFAT5, CYP1A1, ZNF148, ARID1A, KDF1, GCKR, CYB5B, CYP1A2, INSR, PHGDH, OARD1, SLC16A9, HSD3B1, SNX4, APOBEC2, BCAS3, SLC2A9, RREB1, ABCG2, NRG4, SLC22A11, A1CF, FGF5

Column: NIHMS1538428-supplement-3.xlsx-ST21-Unnamed_4
Caption: = 608 from 74 studies. Mean urate levels ranged from 4.2 to 7.2 mg/dl (**Supplementary Table 1**)
Genes (5): FADS2, ATXN2, NAA25, HLA-DQA1, RREB1

Column: NIHMS1538428-supplement-3.xlsx-ST21-Unnamed_14
Caption: = 608 from 74 studies. Mean urate levels ranged from 4.2 to 7.2 mg/dl (**Supplementary Table 1**)
Genes (16): LIMS1, GBP1, GBP2, LDLR, SYT11, DEF8, S100A10, CLK3, AOAH, MYADM, GBP4, SSRP1, ZNF672, PSTPIP2, STAT1, GBP5
